Paper: PMC10177086
Source: Rummagene, which extracts columns of genes from supplementary tables. Genes are given as human symbols even where the study used another organism, and not in the table's order.

Column: cells-12-01306.nxml--Gene
Caption: using materials from Roche (Roche Diagnostics, Mannheim, Germany). The primer pairs are summarized in **Table 1**  Primer pairs used for RT-PCRFOSNR4A2JUNBEGR1RHEXHPRTPPIB *GAPDH
Genes (7): EGR1, HPRT1, NR4A2, FOS, GAPDH, JUNB, RHEX
